Gene lists read by software from the paper's tables and supplementary files (Rummagene). Names were converted to human gene symbols, whatever the organism studied; row order is not kept.

Genes (16): BCL6 CENPH COX20 DCK ETS2 FAM171A1 GCSAM IL4R MBNL1 NDUFA5 NDUFB5 SMIM26 SNTB1 ST8SIA4 STK17B XBP1
Column: JEM_20221755_TableS7.docx-0-IL-4_STAT6_targets_in_unstim
Caption: (GSEA) showed increased enrichment in IL-4-STAT6 target genes at baseline (Fig. 3 I and **Table S7**)  lists genes in the leading edge driving the enrichment of two pathways (IL-4/STAT6 pathway and TH2 pathway) between transduced WT- vs. p.E382Q- and WT- vs. p.D419G- Jurkats  Click here for additional data file

Genes (27): CBX3 CCNC CD244 CENPH COX20 DCK DENR HINT3 IDI1 IL4R LYPLA1 LZTFL1 MBNL1 MZT1 NDUFA5 NDUFB5 RFK RPF2 SCOC SGCB SMIM26 SNX10 TEX30 TMED7 TSNAX UBE2B XIAP
Column: JEM_20221755_TableS7.docx-0-IL-4_STAT6_targets_in_unstim_1

Genes (64): AFF1 AKAP13 ANKRD44 ANXA1 ARHGAP25 ATP11A ATP6V0A2 AUTS2 BATF BCL2L11 CD1C CD46 CDK6 CHN2 CISH CYLD DAPK1 DDB2 DIPK1A DYRK2 DZIP3 EPAS1 ETS1 EVI2B EVL FAM241A FLT3LG GFI1 GOLGA8B HCLS1 HEG1 HIPK2 IFT80 KCNK6 LCP2 LIMS2 LNPEP MTBP NFU1 NKG7 OSBPL1A PDE9A PLCL1 PRKX PSMB9 RNF125 RNF146 SGSH SH3KBP1 SKAP1 SLC18A2 SLCO3A1 SNTB1 STAMBPL1 STK17B TENT5C TGFBR2 TMEM131L TRAK2 TRIB1 TTC9C XBP1 ZC3HAV1L ZNF443
Column: JEM_20221755_TableS7.docx-0-TH2_targets_in_IL-4_stim

Genes (90): AFF1 AKAP13 ANKRD44 APOL6 ARG2 ARHGAP25 ATP11A ATP6V0A2 AUH AUTS2 BCL2L11 CASP3 CCDC117 CD1C CD244 CD55 CDK6 CISH CLCN3 CTNNAL1 CYLD DARS1 DGKD DIPK1A DPH5 DR1 EEF2K EPAS1 ETNK1 ETS1 EVI2B F11R FAM241A FLT3LG FOXP1 GFPT1 GLS HCLS1 HEG1 HIPK2 HPGD HSPH1 IKZF2 IL4R IMMT KCNK5 KPNA4 KRT1 LEPROTL1 LNPEP MAPKAPK3 MAT2B MRPL35 MTDH NFU1 NKG7 NSMCE1 OSBPL1A PARVG PITPNB PLEKHB2 PPM1K PPP3CA PPP4R2 PSMB9 PTDSS1 RAB30 RNF125 RNF146 RO60 SEC11C SKAP1 SLC17A5 SNTB1 SOCS1 SPINT2 STAMBPL1 STK17B STK39 SYNE1 TFDP1 TGFBR2 TTC9C UFD1 VIM XBP1 XRCC5 ZC3HAV1L ZNF443 ZYG11B
Column: JEM_20221755_TableS7.docx-0-TH2_targets_in_IL-4_stim_1

Genes (15): BCL6 CASTOR1 CD244 CISH FAM120AOS FAM171A1 GCSAM IL4R MAL PECAM1 RAB11FIP1 RASGRP1 SNTB1 SOCS1 TREML2
Column: JEM_20221755_TableS6.docx-0-IL4-WT-STAT6_targets_in_Jurkats
Caption: overlap with WT nor with each other (Fig. 3 H, Fig. S3 F, and **Table S6**)  lists genes upregulated (gray) and downregulated (red) in transduced WT-, p.E382Q-, and p.D419G-transduced Jurkats that meet the cutoff of fold-change (FC) > 1.25 and adjusted P value <0.05  Click here for additional data file

Genes (14): ENDOD1 ETS2 MBNL1 MZT1 NDUFB5 PMAIP1 RFK SLC39A8 ST8SIA4 STK17B TESPA1 TMED7 TSNAX XBP1
Column: JEM_20221755_TableS6.docx-0-IL4-WT-STAT6_targets_in_Jurkats_1

Genes (15): ABCD3 COX20 DCK DENR GRK6 IRF2BP2 LZTFL1 NDUFA5 SCOC SGCB SMIM26 SNX10 STAMBPL1 TEX30 UBE2B
Column: JEM_20221755_TableS6.docx-0-IL4-WT-STAT6_targets_in_Jurkats_2

Genes (15): ARPC5 CBX3 CCNC CD164 CENPH CHST2 CLSTN3 DSTN HINT3 IDI1 LYPLA1 RAP1GAP RPF2 STK17A XIAP
Column: JEM_20221755_TableS6.docx-0-IL4-WT-STAT6_targets_in_Jurkats_3

Genes (73): AFF1 ARAP2 ARHGAP25 AUTS2 B3GALNT2 BAG2 BATF BCL6 BIRC3 CASTOR1 CD244 CD69 CEP85L CHST2 CISH CSGALNACT2 EFR3A ENDOD1 ENTPD4 EPAS1 EVI2A EVI2B FAM171A1 FLT3LG GAB3 GCNT4 GCSAM GRK5 HHIP IL4R IRAG2 LINS1 MAL MPPED2 NCOA7 NT5E PAFAH2 PCDH9 PECAM1 PEX5L PLCL1 PLPP1 PMAIP1 PPM1K RAB11FIP1 RASGRP1 RCN1 RGPD3 RNF125 RORA RRBP1 S1PR1 SCAI SCN3A SLC12A2 SLC4A4 SMARCA2 SNTB1 SOCS1 STAMBPL1 STK17A STK17B TBC1D4 TGFBR1 TMX3 TNFAIP8 TNFRSF14 TREML2 TRIB1 TTC39B TWSG1 UGP2 XBP1
Column: JEM_20221755_TableS6.docx-0-IL4-p_E382Q-STAT6_targets_in_Jurkats

Genes (74): ABCD3 ADAM17 ANKRD12 APH1A BIVM BNIP2 BRCA2 CASP3 CD2 CENPE CEP78 CHD1 CTDP1 CYB561A3 CYLD DBT DNAJC9 DOCK10 DSTN EEF2K ELOVL4 EXTL2 FAM120AOS GGH GNPDA1 GOLGA4 HIVEP3 HNRNPD IDI1 IFT80 IKBIP ITGA4 ITGAV LRRC8A LZTFL1 MFN1 MYB NFE2L3 NXN PDCD4 PDP2 PGRMC2 PI4K2B PLCB1 PRKCQ PRMT1 PTPRC RCBTB2 RDX RNF11 RPIA RPS10 SDCBP SELPLG SLA SLC39A8 SNRPF SOCS7 SPINT2 SRPK2 ST3GAL5 SYPL1 TESPA1 TEX30 TFAP2C TNFRSF21 TTC9C TUBB VAV3 VHL ZDHHC5 ZNF101 ZNF302 ZNG1B
Column: JEM_20221755_TableS6.docx-0-IL4-p_E382Q-STAT6_targets_in_Jurkats_1

Genes (76): ABLIM1 ACSF3 ACTN1 ADCY7 AGAP2 AGO1 AKNA AKT2 ARF3 ARHGAP1 ARHGAP9 ARHGEF2 ATG4D ATP2A3 ATP8B2 BCL7A BCL9 C19orf47 CCNI CD7 CDR2L CNPY3 CORO1A CTDSP2 CXCR4 DHCR7 DNAJC5 EEIG1 ELK1 EMP3 FMNL1 GIMAP6 GLUL HDAC5 HDAC7 ICAM2 ITGA5 KIAA1549 KIF21B LAIR1 LAMP3 LASP1 LCK LIMD2 LRP5 MKNK2 MOCS1 MYO1G NLRC3 PLAGL2 PSD4 PTCRA PTPN3 PTPN6 PTPN7 RAG1 RANBP10 RCSD1 RHOU RPL29 RPS6KA1 RTL6 SCAMP4 SEMA7A SLC35D1 SLC35F6 SLIT1 SRC SSBP3 SSH2 SWI5 TBC1D16 TGIF2 TMEM63A TNFSF4 VAV1
Column: JEM_20221755_TableS6.docx-0-IL4-p_E382Q-STAT6_targets_in_Jurkats_2

Genes (75): ADA2 ADAMTS17 AFF3 ARHGAP23 ARHGEF10 ATP9A BCL9L BLK CBFA2T3 CD5 CD6 CD79A CD82 CDKN2D CHRNA3 CNN2 DDIT4 DPYSL2 DTX1 DUSP2 E2F2 ELF4 ERGIC1 FAM53B FAM78A FCMR FGFR1 FXYD2 GAS7 GIMAP4 GPR68 HES1 ID3 IL9R ITGAL KCNH2 KLF13 LAT MOB3A NECTIN1 NOTCH1 NOTCH3 PCBP3 PI16 PIK3C2B PLCH1 PLEKHF1 PLXND1 PMEPA1 PPP1R16B PRKD2 PTCH1 RAP1GAP RAP1GAP2 RORC RXRA SASH3 SBK1 SH3TC1 SIT1 SLA2 SLC29A4 SLC43A2 SLC6A6 SLC7A5 SMIM3 SPSB1 STAT5A STING1 TET3 TMC8 TNFRSF1A TPST2 USP20 ZKSCAN8
Column: JEM_20221755_TableS6.docx-0-IL4-p_E382Q-STAT6_targets_in_Jurkats_3

Genes (67): ADGRG1 AFF1 APOL6 ARHGAP25 ARSB AUTS2 B3GALNT2 BAG2 BCL6 CASTOR1 CD244 CHST2 CISH CYP20A1 DISP3 EEF2K ENDOD1 EPAS1 EVI2B FAM171A1 FLT3LG GAB2 GAB3 GCNT4 GCSAM GNPDA1 GRK5 HIVEP3 IL4R KRT1 LZTS1 MAL MBNL1 MINDY2 P2RY8 PECAM1 PEX5L PMAIP1 PPM1K PRKCE PRKCQ RAB11FIP1 RAP1GAP2 RASGRP1 RNF125 RORA RPS3A RRAS2 RRBP1 S1PR1 SCN3A SLC39A10 SLC39A8 SLC4A4 SNTB1 SOCS1 SOCS7 SPINT2 STAMBPL1 STK17B TESPA1 TREML2 TTC39B TTC9C XBP1 ZNF443 ZNF799
Column: JEM_20221755_TableS6.docx-0-IL4-p_D419G-STAT6_targets_in_Jurkats

Genes (66): ABCB10 ABCD3 AFG2A ALDH1A2 ARID5B ASB7 BCAT1 BMAL2 BMPR1A CADM1 CASP3 CD2 CDC42BPA CEP128 CEP85L CEP97 CHD1 CNOT6L CPPED1 CTDP1 DNAJC9 DOCK10 EPB41L5 ERLIN2 ETS2 FAM120A FAM120AOS FAM20B GRAP2 HHIP IGF2R IGFBP2 IKZF1 IRAG2 ITPR2 JUND KCNK5 KCTD17 LRRC28 MPPED2 MYB PAFAH2 PLEKHA2 PLEKHB2 PTGER4 RAB21 RB1 RFLNB SCD5 SEC11C SLC37A3 SMARCA2 SMCO4 ST8SIA4 TAF15 TBC1D4 TENT5C TGFBR1 TMEM87B TMX3 TNFAIP8 TWSG1 UGP2 WASF2 XPNPEP3 ZNF101
Column: JEM_20221755_TableS6.docx-0-IL4-p_D419G-STAT6_targets_in_Jurkats_1

Genes (64): ACSF3 ADAM10 AGAP2 ANKRD13B AP2A2 ARHGAP45 ATRX CD28 CD6 CHTF18 CLPB CWF19L1 DGKZ EEIG1 EIF3A ETS1 GLE1 GLRX GNL3L HNRNPA2B1 IRF2BP2 ITGA6 ITGAL KCNH2 KIF21B KLHL27 LEF1 LRRC8A MAT2A MGAT1 MOB3A MRPS28 MYO1G NOTCH1 POLM PSMA6 PTDSS1 PTPN6 RALGDS RANBP6 RASAL3 RCSD1 RNF44 RPL9 S1PR3 SASH3 SH3BP5 SLA SLC25A15 SLC6A6 SPG7 SRSF8 SSBP3 STING1 STK17A SWI5 TCF7 TMEM69 TRABD TSHR TTC33 VMP1 ZNF197 ZNF33B
Column: JEM_20221755_TableS6.docx-0-IL4-p_D419G-STAT6_targets_in_Jurkats_2

Genes (62): ADCYAP1 AEBP1 ARHGAP9 ATP9A BAHCC1 BTN3A1 C1orf159 CBFA2T3 CD82 CDKN2D CHPF2 CHRNA3 CLK1 CNN2 DDIT4 DOK2 DTX1 E2F2 FAM53B GRAMD4 HDAC7 HES1 HES4 ID3 IQGAP3 LAT LENG8 LIME1 MIGA2 NAA16 NECTIN1 NKD2 NLRC3 NOTCH3 OSBPL7 PI16 PIK3C2B PMEPA1 PTCH1 RAP1GAP RAP1GAP2 RASGRP2 RESF1 RGS14 RHOU RORC SEMA7A SH3TC1 SIT1 SIX6 SLC5A3 SMIM3 SOX11 STAT5A TBC1D10C TGIF2 TMC8 TPST2 TRIM24 TUBGCP6 USP20 VAMP1
Column: JEM_20221755_TableS6.docx-0-IL4-p_D419G-STAT6_targets_in_Jurkats_3

Paper: PMC10037107
